Paper: PMC1557999
Source: Rummagene, which extracts columns of genes from supplementary tables. Genes are given as human symbols even where the study used another organism, and not in the table's order.

Column: gb-2006-7-4-r31-S1.xls-Hox_Hs-Mm-Hs_11
Caption: Additional File 1All end data used to create the figures  Click here for file
Genes (27): CDX1 CDX2 CDX4 EMX1 EMX2 EN1 EN2 EVX1 EVX2 GBX1 GBX2 HMX1 HMX2 LBX1 LBX2 MNX1 MSX1 NKX2-5 NKX3-1 NKX3-2 NKX6-1 NKX6-2 PDX1 TLX1 TLX2 VAX1 VAX2

Column: gb-2006-7-4-r31-S1.xls-TLR_Hs-Ce-Hs_10
Caption: Additional File 1All end data used to create the figures  Click here for file
Genes (10): TLR1 TLR10 TLR2 TLR3 TLR4 TLR5 TLR6 TLR7 TLR8 TLR9

Column: gb-2006-7-4-r31-S1.xls-Sm_Hs-Mm_Hs-Ce-Ce_6
Caption: Additional File 1All end data used to create the figures  Click here for file
Genes (5): SNRPD1 SNRPD2 SNRPD3 SNRPF SNRPG
